Gene lists read by software from the paper's tables and supplementary files (Rummagene). Names were converted to human gene symbols, whatever the organism studied; row order is not kept.

Genes (192): ABL1, AKT1, ANPEP, AR, ARNT, ATG7, ATM, ATR, BAK1, BAX, BCL2, BIRC2, BIRC3, BRCA1, C3, CAMK2B, CASP8, CASP9, CBL, CCN2, CCNE1, CCR5, CD14, CD4, CD44, CDC25C, CDC27, CDC42, CDH1, CDK1, CDK2, CDK4, CDK6, CFTR, CNR2, CREB1, CREBBP, CSF3, CXCL8, CXCR1, CYP1A1, CYP1A2, CYP2A6, CYP2B6, CYP2C19, CYP2C9, CYP3A4, DDIT4, DNMT1, DNMT3A, DNMT3B, DRD2, DUSP1, E2F1, E2F5, EDN1, EGF, EGFR, EIF4A1, EIF4B, EPO, ERBB2, ERBB3, ERCC1, ERCC4, EZH2, F2R, FADD, FANCD2, FAS, FGF23, FN1, FOS, FOXO1, FZD1, GAL, GCLC, GCLM, GSTA1, GSTA4, GSTM1, GSTM2, GSTP1, HDAC1, HDAC2, HDAC3, HDAC8, HES1, HGF, HIF1A, HMGB1, HSPA4, IFNAR1, IFNG, IGF1R, IGF2, IKBKB, IKBKE, IL2, IL4, IL6, IL6R, INS, IRF3, IRF4, ITGA2B, ITGAM, JAK1, JAK2, JAK3, JUN, JUND, KRAS, LEPR, LRP5, MAD2L1, MAP2K1, MAP3K5, MAPK1, MBD2, MCM2, MED14, MET, MMP13, MMP3, MMP7, MSH2, MYD88, MYLK, NEIL1, NEIL2, NFKB1, NFKB2, NFKBIA, NGF, NOS2, NOTCH1, NR3C1, OGG1, PAK1, PAK2, PCNA, PPARA, PPARG, PRKDC, PRL, PTGS1, PTGS2, PTH, RAF1, RBM17, RELA, RELB, RNF2, RPSA, SMAD2, SMAD3, SOCS1, SOCS3, SP1, SPHK1, SRC, STAT1, STAT3, STAT4, STAT5A, SYK, TERT, TF, TIAM1, TICAM1, TICAM2, TLR3, TLR4, TNF, TNFSF10, TP53, TRAF1, TRAF2, TYK2, UGT1A1, UGT1A10, UGT1A6, UGT1A7, UGT1A8, UGT1A9, VEGFA, WEE1, WNT3A, XIAP, YWHAZ, YY1
Column: 41598_2020_69011_MOESM1_ESM.docx-1-Protein_Name
Caption: curcumin in biological system, the network-based exploration was accomplished as shown in Supplementary Fig. **1**  Supplementary information

Genes (12): ATR, BRCA1, CCR5, CDH1, CREB1, CXCL8, EDN1, HDAC3, KRAS, SP1, STAT1, SYK
Column: 41598_2020_Article_69011.nxml--S_No
Caption: Finally selected **1**  10 best bottle neck scores of seed and connector proteins. The selection was done on the basis of higher bottle neck score and clustering coefficient (less than 0.5, these proteins were considered as a date hub proteins)CREBBPTP53RELAMAPK1NFKB1CYP1A1SRC9RB17CASP86AKT15

Genes (10): AKT1, CASP8, CREBBP, CYP1A1, MAPK1, NFKB1, RB1, RELA, SRC, TP53
Column: 41598_2020_Article_69011.nxml--Name

Paper: PMC7374742
